Paper: PMC4547934
Gene lists read by software from the paper's tables and supplementary files (Rummagene). Names were converted to human gene symbols, whatever the organism studied; row order is not kept.

Column: v1.xml-TABLE_II-Symbola
Genes (20): GPRC5B, BTN3A1, RMC1, ERBB2, PLAC1, SAPCD2, WNT16, MRPL35, CAB39, POGZ, HEYL, PXYLP1, HASPIN, DOK2, ANGPTL2, ZKSCAN5, PRR16, ADCY3, ANAPC7, ZCCHC10
